Paper: PMC8025518
Source: Rummagene, which extracts columns of genes from supplementary tables. Genes are given as human symbols even where the study used another organism, and not in the table's order.

Column: 12864_2021_7532_MOESM2_ESM.xlsx-Table_1_PC1_Genes_Pos_Cor-gene_id
Caption: condition. The resulting RNA-Seq data set was subjected to principal component analysis (PCA) (Fig. **2**)  Additional file 2
Genes (470): TINAGL1, TLE6, LMTK3, ACSM3, EFNA3, MCF2L, KLF4, PLIN5, YPEL1, IL27, NOS3, TNFRSF25, TCP11L2, POU2AF3, CYP4F12, FABP3, RENBP, SMCO3, ASNS, POU2AF2, LCN15, TLE2, RAB3IL1, ADAMTS13, CABLES1, SEC14L2, ASAP3, TTC21A, STC2, TMEM176B, CORO6, BDNF, CIB2, MYEOV, C17orf107, ANGPTL4, MARCHF9, NPM2, GIPR, CFAP43, PPM1M, FGF17, MAPK8IP1, THBS3, A2M, ANO1, POU6F1, SEPTIN4, KLHDC1, ITGA7, CPT1A, CLDN7, TSC22D3, IL11, EFNB3, HAL, FAM229A, GPSM1, SAT2, SPEG, ITGA3, ARL4C, CASP1, EML2, SERPINF2, WDR31, DDIT3, TMC4, TRIM50, FGF21, KREMEN2, IFT27, MUC3A, MIA, ACSM2A, RTN2, TSPOAP1, PRRT2, COL9A3, S100A1, DNM1, SLC7A11, SCNN1A, FGF10, MVP, METTL25B, PHGDH, FAM20C, DCHS1, COL6A1, ANKRD9, EMID1, MAP3K10, CCNB1IP1, COL9A2, YJEFN3, MTMR11, ZDHHC1, SLC4A3, MYH14, DENND3, KCND1, LAMB2, ABCA2, ERICH5, HSD17B14, PRPF40B, ACTMAP, SH3BP5, SEC31B, TMEM59L, CACNA1G, SULT1C2, ENTPD2, TJP3, AMY2B, CBX7, ALS2CL, JDP2, C1QTNF6, CYP4F3, VWA5B2, NPAS1, NPDC1, STN1, SEMA6B, ARPP21, LIPH, PCYOX1L, LDLRAD4, ESRP1, MAMSTR, DNHD1, DLG4, SHFL, TNFRSF14, CALCOCO1, TRAF1, CDX2, ERFE, CAPN12, MTHFD2, IFITM10, C19orf18, FGD3, SCTR, LYPD3, GNG7, PRAF2, BRSK1, RIMS3, GSDMB, SYT7, LRRC23, TNFSF10, SYNDIG1L, PLTP, PPP1R13L, TMEM92, SYNGR3, ITGA2B, TNNT1, RAB40B, SPINT1, TNNI3, MEIS3, ATP8B3, OOEP, CACNB3, SNX32, PDE4C, TP53I11, PAN2, KANK3, TSPO, RARG, CCDC136, ZSWIM4, TM6SF2, SSC4D, PRSS22, AQP7, TMEM185A, ERP27, NYNRIN, PROCA1, WFDC2, KNG1, NUPR1, MAPK11, PLPPR3, RNF112, BAIAP3, ECHDC2, TXNIP, ZNF581, MADCAM1, CTH, TRPV2, RTBDN, LETMD1, TMEM176A, CSAD, RAB37, KLF15, ASGR1, RNF215, ASIC3, DGKA, SCIN, CRLF1, TMEM8B, PSG5, ABTB1, CRELD1, DBP, NATD1, PLP2, LCN10, ATP2A3, SLC22A31, ULBP1, CAND2, CCN1, IL11RA, ANXA6, HSD17B3, SEPTIN5, DYDC2, CDK5RAP3, FOXO4, EHD2, S100A14, RASGRP2, CDC42EP5, MAST1, CCDC183, CDK18, CYP1A1, B3GNT7, GDF15, FSTL3, CCN2, CD9, PCK2, SLC2A4, PZP, CYGB, METTL27, HMGCS2, MASP1, ESPN, PPP1R1A, ETNK2, MELTF, PIK3IP1, CPA2, CHRD, TSPAN7, ANO9, DIRAS1, NR0B2, BTN3A2, ROBO3, BBC3, HSD17B6, DLX4, MAMDC2, CA11, ASS1, AOC3, HAMP, SEMA3F, LNP1, VSIR, ADM2, AGT, MIOX, TCEA2, KCNH3, SRRM3, KAZALD1, NDRG4, GRIN1, CD72, MYOM1, SEMA3B, TMEM38A, DAPK2, ADGRD1, REEP2, PRX, YPEL2, DOC2A, RGL3, PLEKHG5, LGALS2, HSF4, PGC, C1RL, CPM, SP5, DUSP5, KDM6B, TESMIN, EPB41L1, PIM1, CREB3L1, DNAJC4, CLRN3, RAMP1, NOXA1, CHAC1, SLC2A10, PANX2, FBXL16, TUB, FLT3LG, SLC39A5, NOTCH3, CFB, C14orf93, RTN4RL2, CDC14A, PLXND1, CPT1B, SH3BP2, ADAMTS10, ADAMTSL4, DCST2, CFAP91, TAFA4, ALDH3B1, IDUA, DMKN, GGT1, RASA4, COL1A1, MGARP, AMN, ZSCAN18, ANKRD1, ARHGDIB, FST, TNNT2, GARIN5A, OLFM2, FHL1, KREMEN1, RASA4B, ANG, TMOD1, MAP1LC3A, UNC5B, PCSK4, AIFM3, SYNGR1, MMP11, PLCD3, COPZ2, TRIM7, FADS6, SERPING1, ENTPD8, SLC7A10, PIP5KL1, SEZ6L2, CAPS, NOTUM, AMDHD1, ICAM4, TTLL3, EFEMP1, BSPRY, SFXN3, SOSTDC1, EBF4, BCAM, CCND1, GAD1, GNAZ, SAMD11, F7, CYP3A5, NFATC4, RAPGEF4, MLXIPL, RBP7, CTSF, DEPP1, PSAT1, MYO15B, EEF1A2, ZC3H6, SAXO4, FLNC, SLC27A1, PRSS16, ZNF554, PDK4, AGTR1, XAGE2, TRIQK, SPOCK2, EFHD1, TMEM178A, OVGP1, HIP1, DLG3, PROM1, NR4A1, C19orf33, PLEKHA4, RHBDL1, ATP1B2, CFAP144, PPM1J, YPEL4, LRATD2, APOH, FAM131C, PPM1N, PLCD1, SLC17A7, AEBP1, TEX19, ARMH1, NLGN2, COL6A2, YBX2, ENO2, TRIM16, C1orf210, LTBP4, PPP1R14A, FMOD, UBE2L6, SLC6A12, HSD11B1L, BCL6, IGFBP1, PXDC1, C3orf18, PLA1A, SECTM1, TFR2, INPP5J, CDA, EFHC1, ADHFE1, IRS2, TMEM150B, CRABP2, YPEL3, PLPP2, TMPRSS9, RASA3, MFGE8, PCOLCE, CEBPG, TAFAZZIN, CRIP2, SLC38A3, SLC6A16, COL7A1, S100P, ZNF467, HPN, CDT1, PTP4A3

Column: 12864_2021_7532_MOESM2_ESM.xlsx-Table_1_PC1_Genes_Pos_Cor-gene_name
Caption: condition. The resulting RNA-Seq data set was subjected to principal component analysis (PCA) (Fig. **2**)  Additional file 2
Genes (464): GDF15, RGL3, MAP1LC3A, MYH14, SULT1C2, JDP2, EFHC1, HPN, SMCO3, CBX7, MEF2B, CFAP43, CALCOCO1, PPP1R13L, TLE6, PLCD3, CDK5RAP3, STC2, CACNA1G, TFR2, A2M, ACSM2A, RTBDN, CDA, S100A14, TRIQK, CAND2, MIA, BBC3, KREMEN2, CRABP2, CYP4F3, TMEM176A, AQP7, DUSP5, DBP, PRAF2, SYT7, CYP4F12, RAB37, NPDC1, IL11RA, PRSS22, PPM1M, FGD3, PHGDH, ERP27, C1orf210, BAIAP3, ZNF554, GNG7, APOH, ZDHHC1, FGF10, RNF112, NR0B2, SFXN3, FLNC, CTSF, KLF15, CDT1, PGC, RARG, BCL6, ZNF467, FLT3LG, TAFA4, MELTF, ANKRD9, AMDHD1, THBS3, NR4A1, SP5, AEBP1, CFB, SCNN1A, CD72, SLC22A31, CORO6, MEIS3, PIP5KL1, SEC14L2, TNFSF10, DEPP1, DENND3, TLE2, SRRM3, FHL1, MAMSTR, PLP2, POU2AF2, MCF2L, C19orf33, SECTM1, SNX32, SEMA3F, UBE2L6, ALS2CL, PTP4A3, IRS2, CDX2, COL9A3, PLA1A, PIM1, PROCA1, ABTB1, CCN1, PRRT2, TMOD1, CDC42EP5, YPEL3, EFNA3, EPB41L1, DYDC2, NATD1, DLX4, C14orf93, CDK18, ADAMTS13, NOXA1, MVP, SLC2A4, DGKA, PROM1, TUB, ARL4C, LNP1, ZNF581, MUC3A, SEZ6L2, FGF21, PLEKHG5, ANGPTL4, CREB3L1, MASP1, YPEL1, CCNB1IP1, OOEP, FGF17, GARIN5A, ENTPD2, C19orf18, ASNS, SPOCK2, ZC3H6, ANG, TMEM8B, HMGCS2, PSAT1, ADAMTSL4, PPP1R14A, ERICH5, PPM1N, NPM2, TMEM185A, SLC6A16, ADM2, PLXND1, C3orf18, GIPR, TINAGL1, KAZALD1, SLC4A3, ENTPD8, ATP1B2, CABLES1, LDLRAD4, KCND1, ADAMTS10, LETMD1, LAMB2, ACTMAP, ENO2, SPINT1, TSPO, ANO9, SLC39A5, FST, TMPRSS9, CCND1, RBP7, TEX19, AOC3, DMKN, HSD17B6, PCK2, CACNB3, ARHGDIB, FABP3, RAMP1, KCNH3, MADCAM1, TMEM150B, ESRP1, CLRN3, MAST1, TRIM16, CCN2, CIB2, SLC6A12, TCEA2, HSD17B14, WFDC2, NLGN2, OVGP1, IGFBP1, C1RL, NOTUM, LGALS2, DOC2A, UNC5B, CASP1, RASA4, MYO15B, ATP8B3, DCST2, MIOX, NOTCH3, PDK4, ESPN, YPEL2, CDC14A, EFEMP1, TRAF1, PXDC1, ABCA2, S100P, ADHFE1, PIK3IP1, CCDC136, COL1A1, TSC22D3, PCOLCE, AGTR1, YBX2, SEC31B, SOSTDC1, ANXA6, MAPK11, SHFL, TSPAN7, DLG4, BTN3A2, ASAP3, RTN2, MAMDC2, SLC27A1, B3GNT7, GSDMB, NPAS1, KLF4, MFGE8, PLCD1, ZSCAN18, RAPGEF4, PSG5, PZP, TRIM7, SERPING1, NDRG4, CCDC183, TNFRSF14, DLG3, OLFM2, LRATD2, MTHFD2, GNAZ, BDNF, HAL, COL7A1, KREMEN1, PRX, MYOM1, TTC21A, MMP11, MAPK8IP1, CHRD, EHD2, SERPINF2, FSTL3, LRRC23, ICAM4, LCN10, C1QTNF6, CAPN12, LIPH, DDIT3, F7, CYGB, ALDH3B1, CRLF1, SYNGR1, METTL27, TNNI3, FAM131C, BRSK1, SCTR, GRIN1, ASS1, PAN2, EFNB3, ATP2A3, ARPP21, EFHD1, ROBO3, CAPS, ASIC3, GGT1, SLC38A3, CYP3A5, SPEG, KDM6B, SEMA6B, FAM229A, DNAJC4, LCN15, ETNK2, TRIM50, XAGE2, EEF1A2, TTLL3, SLC17A7, VSIR, ITGA3, VWA5B2, IFITM10, CFAP91, IL27, PPP1R1A, ACSM3, FMOD, MAP3K10, FAM20C, CEBPG, FOXO4, COL9A2, COL6A1, TMEM176B, TMEM59L, RASGRP2, YPEL4, KNG1, RIMS3, CD9, PLEKHA4, TXNIP, TESMIN, PRPF40B, SEMA3B, MLXIPL, HAMP, SH3BP5, PLPPR3, SAXO4, LYPD3, CA11, TNNT2, BCAM, METTL25B, DCHS1, TM6SF2, AMY2B, COL6A2, SLC7A10, TNFRSF25, IDUA, ITGA7, DIRAS1, NFATC4, C17orf107, GPSM1, NUPR1, STN1, ERFE, RENBP, RTN4RL2, HIP1, CSAD, YJEFN3, COPZ2, TNNT1, DNHD1, RAB3IL1, ARMH1, AIFM3, CTH, ANKRD1, BSPRY, NOS3, MGARP, HSF4, CHAC1, SH3BP2, ANO1, PDE4C, HSD11B1L, MTMR11, ASGR1, EMID1, PCYOX1L, TMEM92, POU2AF3, RHBDL1, LTBP4, PLIN5, DNM1, DAPK2, RASA3, CYP1A1, TMC4, TSPOAP1, ECHDC2, ZSWIM4, WDR31, SYNGR3, KLHDC1, ULBP1, AGT, TCP11L2, TMEM178A, SSC4D, SCIN, HSD17B3, AMN, CRIP2, CPT1A, EBF4, PANX2, ADGRD1, TP53I11, KANK3, CLDN7, EML2, RASA4B, FBXL16, SAT2, NYNRIN, PCSK4, PLTP, SAMD11, CFAP144, TRPV2, S100A1, PPM1J, IL11, ITGA2B, MYEOV, SLC7A11, SLC2A10, REEP2, IFT27, RAB40B, PRSS16, GAD1, TJP3, PLPP2, SYNDIG1L, CPM, TMEM38A, INPP5J, CPT1B, CPA2, RNF215, CRELD1

Column: 12864_2021_7532_MOESM2_ESM.xlsx-Table_2_PC1_Genes_Neg_Cor-gene_id
Caption: condition. The resulting RNA-Seq data set was subjected to principal component analysis (PCA) (Fig. **2**)  Additional file 2
Genes (211): LAP3, CCNF, PSMC1, IPO4, MYB, MT1X, KPNA2, CCNE2, ATF5, UTP15, SHCBP1, ZWINT, NRK, POLR3G, TP53, MT1G, PGAM1, GTF3C6, TOMM40, GDAP1, THBS1, FAM111B, GTSE1, TRA2B, DCTPP1, RBM14, PSMD1, HP, SLC5A6, SAA2-SAA4, HSPE1, PSMD14, NACC1, NUSAP1, NME1, TEX15, HSPH1, SLC6A14, NOP2, TOMM40L, RABEPK, MT1F, APOB, SLC2A6, MT1E, PSMD2, BICDL1, MCC, PLK1, NLN, ALDH8A1, CCDC198, TOP1, ENC1, ODC1, MKI67, TFPI2, CRYBG1, PRKAR1B, ASPM, AFM, CDC25A, IKBKE, POLR1A, PHB1, CXCL10, WDR4, HABP2, NUP188, TXNDC17, KIF14, DHX37, UBASH3B, CEP55, PSMD11, UTP4, CDC20, CCNA2, ARHGAP11A, GPAM, GAL, CHORDC1, HNRNPA3, TSR1, BRI3BP, BCLAF1, AMD1, MMP24, HEATR1, MT2A, CALR, CORO1A, MYCBP, CFI, NEXN, MCCC2, ACTB, PTX3, ANLN, AGMAT, ESCO2, AMMECR1, HMGN2, DPP3, CFH, CHAC2, POP1, KRT8, WDR77, GLMN, FABP5, GPX1, NQO1, PLAU, PPP2R1B, METTL8, NDUFAF8, KBTBD8, PNO1, UTP20, HSP90AA1, GPATCH4, CXCL5, PIMREG, PCSK5, HKDC1, DNAJA1, CXCR4, LYZ, CDCA2, DNAJC2, TARDBP, GNL3L, PDSS1, DLGAP5, SACK1D, POLR2L, FKBP5, TAX1BP3, CHLSN, POLE4, CIP2A, NETO2, MTCH2, KIAA0586, NOP16, TRPA1, PSME3, HELZ, SAA4, MYOF, SRM, PKIB, CENPF, NOC3L, CENPI, CDH19, BAG2, SOCS1, KITLG, PA2G4, BUB1, TMEM200A, AKR1D1, SLPI, EBNA1BP2, VCP, DPH2, C1QBP, PDCL3, TUBA1B, HSPA8, GALNT13, ZPLD1, SNRNP25, CCNB1, AP1S3, SLFN11, SLC30A1, QTRT2, H2AX, ATP5MC1, CCR6, AP1M2, CLSPN, KIF20A, SYNCRIP, POLR1G, CENPE, GPR75, E2F8, URB2, PSMB10, CA3, AAK1, CER1, SPP1, GPX3, RRP9, DPYSL3, RRM2, HFE, CCDC88A, ALYREF, PFN1, BOP1, TUBA1C, CTSC, LRP8, TUBB4B, NCAPG

Column: 12864_2021_7532_MOESM2_ESM.xlsx-Table_2_PC1_Genes_Neg_Cor-gene_name
Caption: condition. The resulting RNA-Seq data set was subjected to principal component analysis (PCA) (Fig. **2**)  Additional file 2
Genes (210): CHLSN, PA2G4, METTL8, TEX15, BAG2, MCCC2, CFH, ATF5, KRT8, CHAC2, TAX1BP3, NUSAP1, NETO2, HABP2, RRP9, FKBP5, GNL3L, THBS1, PRKAR1B, TUBA1B, IKBKE, AAK1, HMGN2, POLR1G, TOMM40L, AP1S3, CA3, PSMD2, MCC, AFM, MKI67, HELZ, ZPLD1, DHX37, CDC20, AGMAT, RBM14, MT1G, HNRNPA3, URB2, ANLN, NRK, ZWINT, PLK1, KIF14, SNRNP25, ALYREF, ARHGAP11A, BOP1, SLFN11, CEP55, TUBB4B, TUBA1C, CENPI, HFE, HSPE1, APOB, MT1X, TARDBP, SLC5A6, NUP188, PDCL3, QTRT2, VCP, NOC3L, PSMD1, RABEPK, CCDC88A, SAA2-SAA4, HEATR1, EBNA1BP2, GDAP1, DNAJC2, LRP8, NDUFAF8, PSMB10, KPNA2, PSMD11, NEXN, CENPE, HSPH1, BCLAF1, GALNT13, AP1M2, AMD1, HSPA8, UBASH3B, GAL, TXNDC17, HKDC1, BICDL1, PHB1, C1QBP, BUB1, SLC2A6, AKR1D1, CLSPN, NOP2, TRA2B, CDC25A, TMEM200A, CFI, PNO1, NACC1, DNAJA1, TOP1, MYOF, NME1, GPATCH4, HSP90AA1, SACK1D, PFN1, AMMECR1, SLC30A1, LYZ, CCDC198, H2AX, CRYBG1, CCNF, UTP20, SRM, MYB, MT1E, KIF20A, POLR3G, TRPA1, PKIB, TFPI2, ODC1, CXCL10, DPH2, RRM2, FABP5, SPP1, TP53, CIP2A, SOCS1, PCSK5, CCNA2, MMP24, BRI3BP, UTP15, DLGAP5, ASPM, ESCO2, POLR1A, ENC1, PTX3, CENPF, CXCR4, PSME3, WDR77, NLN, SLC6A14, CER1, CCNB1, DPP3, POP1, ALDH8A1, GTF3C6, E2F8, SHCBP1, IPO4, CCR6, PSMC1, PPP2R1B, DPYSL3, POLE4, KIAA0586, KITLG, GPAM, GPX1, ATP5MC1, PDSS1, CDCA2, PLAU, MYCBP, GPR75, WDR4, KBTBD8, GPX3, NCAPG, NOP16, CCNE2, PSMD14, CHORDC1, MT1F, LAP3, PIMREG, GLMN, CORO1A, POLR2L, NQO1, PGAM1, FAM111B, TSR1, SYNCRIP, CALR, GTSE1, DCTPP1, SAA4, HP, UTP4, SLPI, MT2A, CDH19, ACTB, MTCH2, CTSC, CXCL5

Column: 12864_2021_7532_MOESM2_ESM.xlsx-Table_3_PC2_Genes_Pos_Cor-gene_id
Caption: condition. The resulting RNA-Seq data set was subjected to principal component analysis (PCA) (Fig. **2**)  Additional file 2
Genes (61): CSTA, PI3, ICAM1, SERPINC1, ZNF296, AVPI1, RASL11A, ADAM23, MUC13, NTS, CES1, NPFF, RNF207, OAF, CCL20, LCN2, SAA2, KAT2A, CRYGS, PDX1, VEGFD, MCOLN2, PLEKHB1, RGCC, SAA1, CPA4, SLC25A39, CHCHD10, C6orf141, ATF7-NPFF, C6orf136, LY6G5B, RPS12, LAMP3, MISFA, HMGA1, ELF3, RGS2, CXCL2, CA4, NPY, FBXL6, PRR22, EIF4EBP1, PRSS3, NR1H4, SPHK1, IFI6, MPC1, MRPS25, SELENOH, ADISSP, ABHD14B, UQCR10, YBX3, TRIM31, IHH, LAMA4, SCGN, ZNF547, MYH3

Column: 12864_2021_7532_MOESM2_ESM.xlsx-Table_3_PC2_Genes_Pos_Cor-gene_name
Caption: condition. The resulting RNA-Seq data set was subjected to principal component analysis (PCA) (Fig. **2**)  Additional file 2
Genes (62): MCOLN2, CXCL2, MUC13, LY6G5B, SCGN, RFLNA, RASL11A, PDX1, UQCR10, LAMA4, RNF207, RGS2, LAMP3, IHH, HMGA1, MPC1, VEGFD, C6orf141, NTS, ICAM1, MISFA, CA4, PRR22, SELENOH, ATF7, FBXL6, MRPS25, NPFF, SERPINC1, CES1, CSTA, NPY, KAT2A, NR1H4, SPHK1, ADISSP, TRIM31, SAA1, ZNF296, OAF, IFI6, PI3, PRSS3, MYH3, RGCC, ADAM23, SLC25A39, ZNF547, RPS12, C6orf136, CRYGS, YBX3, PLEKHB1, CHCHD10, LCN2, CPA4, CCL20, EIF4EBP1, AVPI1, SAA2, ABHD14B, ELF3

Column: 12864_2021_7532_MOESM2_ESM.xlsx-Table_4_PC2_Genes_Neg_Cor-gene_id; 12864_2021_7532_MOESM2_ESM.xlsx-Table_4_PC2_Genes_Neg_Cor-gene_name
Caption: condition. The resulting RNA-Seq data set was subjected to principal component analysis (PCA) (Fig. **2**)  Additional file 2
Genes (321): BCAS1, ANXA8L1, TRPC4, HIPK3, FNDC3B, PANK3, BACH2, KMT2C, CLASP1, MRTFB, SUSD1, CDK14, FMO1, ARHGAP32, DENND5B, DOCK7, ACVR2B, PRRX1, FAXDC2, RIC3, CLASP2, ZBTB38, SOX6, RASAL2, PPP1R12B, PREX2, ECM2, PHACTR2, PLOD2, MAP2, VPS13B, SLC4A4, OSBP2, ITGAV, CHD2, SOS1, ZNF852, COL4A6, NRCAM, TCP11L1, AKAP9, ATF7IP, CDC42BPA, NPNT, AQP4, PJA2, GLUD1, PHLDB2, CHD6, PKHD1, PATJ, CCNG2, TTBK2, DENND4A, CSPP1, FADS2, EYA1, DISC1, NOTCH2NLA, SETBP1, WWC2, FRAS1, ADAMTSL3, ZNF609, SLC5A12, PRKAA2, DIP2B, PPP1R9A, SESN3, ATP7B, BRD10, FLRT2, FLNB, RORA, MAB21L3, SYTL5, SYNE1, PAN3, VPS13A, KAT6A, MDGA1, SCN9A, ATP13A3, GPATCH2L, SLC7A2, CPEB4, RGPD8, CEP350, TET1, MYLK, ATM, FBXL4, TNKS, NOTCH2, A1CF, BICC1, RC3H2, FREM2, FAM13A, FYB2, MBNL3, CCDC80, IL1R1, USP32, KIDINS220, LAMC1, GPRIN2, NIPAL2, ARHGAP5, NCF2, WWTR1, PHC3, FILIP1, N4BP2, MIB1, DENND1B, FGL1, BAAT, RICTOR, USF3, TBC1D5, MKLN1, BBX, SHROOM3, DSG2, ITPR2, DST, KDM6A, EP300, RAPGEF6, TNFRSF19, AFF4, MAP1B, GOLGB1, MACROH2A2, WRN, CCDC186, THSD7A, LIN28A, UBXN7, COL4A5, ARHGEF12, SPIN1, DNAJC6, IL13RA1, VPS13C, UACA, BCL2L11, PRLR, CRACD, TAL1, IL31RA, TRIM23, BMPR2, KLF7, ZDBF2, XRN1, SLC38A1, PLXNC1, PIEZO2, SERINC5, ABHD2, PTBP3, MID1, NCOA2, SEL1L, ATG2B, LGSN, TMEM245, LOXL4, LRBA, ZNF460, DCHS2, SLC38A2, ADD3, AKAP6, EEA1, SETD7, PHF3, ARFGEF3, ONECUT1, ITGA1, AGL, AFF3, GLP2R, KMT2E, LYPD6, DENND4C, ARHGAP42, RALGAPA2, CHST9, PTAR1, ZBTB20, SLC16A12, MICAL2, FGD4, WDFY3, DMXL1, LCOR, SKIL, CDYL2, PITPNM3, GARRE1, GATM, TTC28, CLCN5, BLTP1, ENPP1, IL6ST, DSP, CHD9, TAOK1, AMPH, MAN1A2, UTRN, TRANK1, MTCL2, TNS1, RGPD5, KIF13B, CCSER2, LPGAT1, GNA14, EIF4E3, NF1, ABCA1, MBOAT4, ANK3, RASEF, FYCO1, SLC22A23, IL1RAP, MFAP3, UGT2B4, GUCY1A2, GJA1, HOOK3, NEK7, IQGAP1, ZNF292, NR2C2, SHANK2, OLFM3, FER, LRP6, SLC12A6, PIKFYVE, FGB, CPD, PAPPA, USP34, RUSC2, TBC1D9, PCNX1, EPG5, ZFHX3, AHNAK, UNC13C, MAP3K2, PRSS23, SLC25A30, MYOCD, MED13L, FOXO3, VCAN, AKAP13, ZNF236, FMO5, LPP, EXOC6B, PTPRG, FAT3, MTR, COL4A3, CUX2, MBTD1, ABLIM1, TRIP11, TIMD4, KATNAL1, MAN2A1, BAZ2B, SCN3A, FBN1, RBMS2, CASP8AP2, SLC38A11, KIAA1328, LEPROT, SLC17A1, RAB3B, SYNE2, SLC16A7, ANK2, SECISBP2L, ATRX, TEAD1, TCAF1, ERC1, TRPC1, ST7, TTC3, AASS, AKAP11, MACF1, SCN2A, UBR1, GABRB1, TACC1, PDE5A, JADE1, FZD4, GREB1L, PIK3R1, PSD3, TENM1, DSC2, EGFR, FADS1, RELL1, PDGFRA

Column: 12864_2021_7532_MOESM2_ESM.xlsx-Table_5_PC2_Genes_Pos_Cor-gene_id
Caption: condition. The resulting RNA-Seq data set was subjected to principal component analysis (PCA) (Fig. **2**)  Additional file 2
Genes (448): RARG, MFNG, POU6F1, TSPO, AOC3, PSG5, MEDAG, TCEA2, CDK5RAP3, ZNF467, NOTCH3, LRRC23, SAPCD1, TJP3, RTN4RL2, NOS3, MVP, ALDH3B1, KDM6B, BSPRY, RENBP, DCHS1, REEP2, CD72, SNX32, FGD3, CHMP1B, B3GNT7, KCNH3, HSD17B3, CACNB3, SEMA3B, TMEM151A, ESRP1, FABP3, PSAT1, ITGA2B, SYNGR1, FADS6, CNTN4, SEMA6B, ENO2, MAP2K5, SH3BP5, NOTUM, TMEM150B, ERFE, RIMS3, SCN1B, AEBP1, COL9A3, GNAZ, PRPF40B, IFITM10, KLC3, HR, SEZ6L2, LGALS2, PLXND1, ZDHHC1, BEST1, SLC2A4, COL6A2, ZNF581, SMCO3, FGF21, DYDC2, PLA1A, RHBDL1, RASA4B, SCNN1A, GRIN1, SAXO4, MAMSTR, IGBP1, TNNI3, MGARP, PGF, DUSP5, PLPP2, TRIM16, GNG7, COL1A1, BTN3A2, BRSK1, YPEL4, BBC3, CARS1, MAST1, CABLES1, YPEL3, PAN2, TMEM178A, SOSTDC1, ARHGEF25, PIWIL2, ERICH5, CCR1, ABTB1, ACTMAP, SLC22A31, IFT27, MYZAP, TMEM190, PDE4C, CPT1A, CREB3L1, CPM, POU2AF3, NPC2, KCND1, VSIR, TUB, AGTR1, CALCOCO1, ERP27, SV2A, IL11RA, RTN2, C3orf18, KREMEN2, EEF1A2, ZNF385A, PRX, NFATC4, VWA5B2, ANKRD9, CAND2, IFT140, RASGRP2, CDC14A, ASAP3, MAPK8IP1, JDP2, SEPTIN5, METRNL, TXNIP, PLEKHG5, LYPD3, TLE2, RASA4, SEC31B, S100A1, CRIP1, SYT7, TBKBP1, CRLF1, ARMH1, ISYNA1, OOEP, SYNDIG1L, TMEM140, NOXA1, CA11, CYP1A1, CYGB, PRAF2, MYEOV, GAD1, LCN15, DENND6B, DENND3, ARPP21, ZSWIM4, YPEL2, SECTM1, ENTPD2, PIK3IP1, NPAS1, BEX2, EPB41L1, C19orf33, INHBE, CFAP144, FAM131C, SLC27A1, SFXN3, ADGRD1, KREMEN1, MMP17, GGT1, RNF215, GPC2, TNFRSF25, METTL25B, HEXD, TNFRSF14, BCL6, FLNC, PIP5KL1, TRPV2, CAPS, RBP7, ASIC3, SULT1C2, MMP11, LRP11, DMKN, EBF4, KLHDC1, FSTL3, SYT1, MCOLN3, DLX4, GIPR, AMY2B, PPP1R13L, CCDC136, SLC7A11, ATG16L2, TRIM7, CDX2, TLE6, HIP1, ICAM4, TMEM38A, CRACR2B, PDZK1IP1, MLF1, ALPK2, CDH17, PMAIP1, CLDN16, ADAMTS10, MIOX, GSDMB, CCND1, TMEM74B, SLC2A10, PLPPR3, YPEL1, BCAM, GARIN5A, RGS10, LETMD1, KLF4, DOC2B, TESMIN, ATP2A3, SLC4A3, ARHGAP45, CIB2, MAP3K10, PROM1, CTSF, SPINT1, CD9, MCF2L, SSC4D, YJEFN3, LCN10, SPOCK2, LAMB2, TMC4, CFAP43, LTBP4, CHAC1, TMEM59L, DLG4, FBXL16, CBX7, TRIQK, STN1, NDRG4, TMEM8B, RAB40B, CCNB1IP1, TUBB4A, WDR54, YBX2, LDLRAD4, GIPC3, GDF15, CACNA1H, KMT5C, EGFL7, PROCA1, IDUA, MUC3A, ADM2, ARVCF, DNHD1, NATD1, DOC2A, EML2, PLCD3, MYO15B, SRRM3, TNNT2, POU2AF2, MELTF, MAMDC2, DGKA, TRIM50, IRS2, PLEKHA4, CPT1B, DAPK2, ZC3H6, ADAMTS13, PHGDH, PGC, BDNF, IL11, LNP1, PRSS16, PRRT2, HSD11B1L, MASP1, C17orf107, C19orf18, CFAP91, TMEM31, COL6A1, FHL1, ALS2CL, PCSK4, CCN1, TMEM185A, TRAF1, C1orf210, CRABP2, SLC17A7, S100A14, CYP19A1, WFDC2, ITGA7, FGF17, LRATD2, OVGP1, INPP5J, AQP7, RHPN1, RAB37, DMPK, CARMIL2, FGD1, PPM1J, ZSCAN18, APLP1, HSF4, COL11A1, THBS3, ERICH2, FRAT1, FMOD, CRIP2, PTP4A3, KANK3, TTLL3, RNF112, CNTN1, ARHGDIB, LMTK3, PCYOX1L, ATP8B3, STC2, ZNF554, WDR31, PANX2, MARCHF9, SAMD11, C1QTNF6, ABCA2, GUCA1B, PLCD1, TMEM92, ITGA3, MAPK11, CACNA1G, SEMA3F, BAIAP3, EFNA3, TCF7L1, CASP1, PLP2, SYNGR3, TNNT1, SPEG, KAZALD1, RGL3, SAT2, CLDN7, TLCD2, MAPK8IP2, SLC40A1, TTC21A, PODN, NUTM2D, HDAC11, CORO6, TIMP2, DNM1, C14orf93, CCDC74B, NPIPB6, SMIM10L2B, NLGN2, FOXO4, TP53I11, RTBDN, ATP1B2, MFGE8, DDIT3, MADCAM1, FAM229A, EFHC1, RAB3IL1, COL7A1, PPM1M, DLG3, ADAMTSL4, MEIS3, DCST2, CCDC68, EMID1, CEBPG, CDC42EP5, TSPAN7, TINAGL1, ULBP1, HES4, TAFAZZIN, GPSM1, OLFM2, SH3BP2, SP5, CRELD1, FLT3LG, NPDC1, MTMR11, PAQR5, TMPRSS9, PRSS22, DIRAS1, SCIN, CAPN12, PLTP, UBE2L6, AIFM3, PIM1, MTMR10, UNC5B, EHD2, ROBO3, PORCN, SLC6A16, KIZ

Column: 12864_2021_7532_MOESM2_ESM.xlsx-Table_5_PC2_Genes_Pos_Cor-gene_name
Caption: condition. The resulting RNA-Seq data set was subjected to principal component analysis (PCA) (Fig. **2**)  Additional file 2
Genes (443): EFNA3, RNF112, NOTUM, IFT27, NUTM2D, VSIR, TIMP2, CPT1B, EHD2, KIZ, CCND1, NOTCH3, PLA1A, DAPK2, CD9, CDX2, METTL25B, CLDN7, PIM1, PSAT1, SLC22A31, YPEL4, MCF2L, ABCA2, TXNIP, IFT140, FRAT1, PLPPR3, LDLRAD4, ANKRD9, RTN2, INPP5J, MAPK11, SH3BP2, PAN2, ICAM4, FGD3, ARHGAP45, CYP19A1, SLC40A1, FABP3, TMEM8B, PRX, AMY2B, SAT2, RASGRP2, TMEM190, SRRM3, EEF1A2, HES4, FMOD, PRRT2, BEST1, CNTN4, MAPK8IP2, SOSTDC1, IL11RA, RTN4RL2, AEBP1, UNC5B, MYEOV, SP5, MCOLN3, WDR54, TNFRSF25, COL6A2, HSD11B1L, SYT7, CDK5RAP3, LNP1, PLCD3, ROBO3, NFATC4, COL1A1, DLG3, RASA4B, NPIPB6, RBP7, C1orf210, EPB41L1, PIWIL2, MLF1, POU2AF2, ITGA2B, SAPCD1, C1QTNF6, RGL3, INHBE, PCSK4, ARHGEF25, HIP1, CCNB1IP1, DYDC2, KREMEN2, METRNL, TMEM140, DOC2A, CD72, LRATD2, AGTR1, TMEM59L, S100A14, EFHC1, ATP8B3, TMEM92, COL11A1, YPEL1, CNTN1, PRPF40B, CA11, ZC3H6, CRLF1, C3orf18, TMPRSS9, SLC17A7, WDR31, LTBP4, RAB37, PGC, TRAF1, LYPD3, SLC6A16, MAMSTR, CCDC68, PANX2, RIMS3, OLFM2, SLC7A11, FGD1, JDP2, CACNA1H, UBE2L6, GGT1, SLC27A1, RARG, PLTP, HDAC11, NPAS1, PSG5, ZSWIM4, MUC3A, IGBP1, GIPR, PDZK1IP1, CYGB, SEMA3B, ZNF385A, SPOCK2, S100A1, TLE2, EMID1, PCYOX1L, CDC42EP5, DENND3, COL9A3, TMEM31, CRIP2, GNAZ, MEDAG, BDNF, MELTF, ERP27, KMT5C, COL6A1, DGKA, PROCA1, CASP1, KAZALD1, LGALS2, PRSS22, SMIM10L2B, PTP4A3, PPP1R13L, CHMP1B, TNNT2, SEMA3F, MMP11, TUB, TINAGL1, ATP2A3, BSPRY, SCIN, POU2AF3, DMKN, SEC31B, CARS1, TBKBP1, YPEL2, FGF17, ISYNA1, TMC4, ZNF581, TNNT1, CFAP43, TRIM16, ABTB1, CORO6, MFGE8, SPINT1, RTBDN, BEX2, ADM2, PROM1, IRS2, HSF4, CALCOCO1, DUSP5, GARIN5A, C17orf107, GDF15, CDC14A, MGARP, GIPC3, SCN1B, ACTMAP, FLT3LG, CAND2, C19orf18, C14orf93, SECTM1, ALDH3B1, TLE6, KLHDC1, KCNH3, FHL1, DLG4, FAM131C, ERICH2, MAPK8IP1, TRIQK, GSDMB, SV2A, SYT1, TMEM151A, PORCN, TSPAN7, CRACR2B, C19orf33, TNNI3, SYNGR1, TMEM74B, FLNC, IDUA, CCR1, TTLL3, STN1, BCAM, MYO15B, SEZ6L2, RHPN1, TSPO, ADGRD1, HR, EML2, THBS3, MASP1, GPSM1, FBXL16, ZDHHC1, TRIM7, DNHD1, PIK3IP1, DMPK, ATG16L2, ASAP3, KLF4, PRSS16, VWA5B2, SMCO3, DENND6B, FAM229A, ARMH1, YJEFN3, PIP5KL1, DCHS1, SAMD11, FSTL3, KCND1, ADAMTS13, MAST1, SLC2A4, TP53I11, PLXND1, SPEG, CREB3L1, B3GNT7, PGF, NPC2, SLC2A10, PAQR5, ALS2CL, DCST2, LRRC23, IL11, CPT1A, NPDC1, TUBB4A, CHAC1, EBF4, CAPS, SSC4D, SYNGR3, LCN15, ZNF467, STC2, EGFL7, CTSF, ITGA7, MEIS3, NATD1, PLEKHG5, CARMIL2, KLC3, SYNDIG1L, TMEM185A, CCDC136, TMEM178A, MMP17, CRIP1, MYZAP, NDRG4, TMEM38A, ERFE, COL7A1, CFAP91, BRSK1, ERICH5, GAD1, OOEP, GRIN1, MAP3K10, SULT1C2, ALPK2, PODN, KDM6B, FGF21, CRELD1, MADCAM1, SAXO4, RHBDL1, REEP2, HSD17B3, TLCD2, ASIC3, PPM1J, CPM, CDH17, MTMR11, KANK3, BTN3A2, TCF7L1, MAMDC2, CCDC74B, PHGDH, BCL6, GPC2, RENBP, ULBP1, NOXA1, CBX7, TRIM50, CFAP144, ESRP1, DOC2B, MTMR10, SLC4A3, TNFRSF14, AOC3, ARPP21, RASA4, SCNN1A, CYP1A1, CACNA1G, TMEM150B, AIFM3, CRABP2, PRAF2, OVGP1, CIB2, DDIT3, CABLES1, CACNB3, RAB3IL1, TJP3, PMAIP1, HEXD, CLDN16, DNM1, ARHGDIB, DIRAS1, ATP1B2, PDE4C, TTC21A, BAIAP3, MFNG, TRPV2, CEBPG, PLPP2, RNF215, AQP7, MAP2K5, SFXN3, PPM1M, GNG7, RAB40B, SNX32, NLGN2, LCN10, APLP1, LRP11, ENO2, ADAMTSL4, PLEKHA4, YPEL3, ITGA3, ARVCF, WFDC2, CCN1, LETMD1, BBC3, TESMIN, MEF2B, NOS3, SEMA6B, YBX2, KREMEN1, ZSCAN18, IFITM10, DLX4, GUCA1B, MIOX, ADAMTS10, ZNF554, ENTPD2, PLP2, SH3BP5, LAMB2, CAPN12, FOXO4, RGS10, TCEA2, PLCD1, MVP

Column: 12864_2021_7532_MOESM2_ESM.xlsx-Table_6_PC2_Neg_Cor-gene_id
Caption: condition. The resulting RNA-Seq data set was subjected to principal component analysis (PCA) (Fig. **2**)  Additional file 2
Genes (153): SAA4, CORO1A, POTEE, CCNE2, CCDC198, POLR3G, UBASH3B, MYB, NME1, KBTBD8, LRP8, PSMC1, BAG2, NAPEPLD, UTP20, CALR, NEXN, HSPH1, C1QBP, S1PR1, PTGR3, TRPA1, TOP1, ALDH3A2, LYZ, TFB2M, UTP4, ESCO2, SLC19A2, SNRNP25, TOMM40, MYCBP2, PNO1, LAP3, TSR1, GPATCH4, DNAJA1, PDSS1, PLAU, PDCL3, METTL8, PGAM1, MYCBP, SRM, PPP2R1B, ATP5MC1, GPX3, PFN1, PSMD2, NOP16, PSMD11, ALDH8A1, PSMB10, TFPI2, SLC2A4RG, BICDL1, MYO1B, SLC39A14, CXCL10, NETO2, CCR6, GFM1, CRYBG1, GBE1, NLN, TARDBP, SFMBT1, GPR75, PA2G4, POP1, CTSE, SPP1, PHB1, NOC3L, POLE4, TMEM200A, SLFN11, HKDC1, SLC5A6, HEATR1, DNAJC2, DPH2, MTCH2, HSPA8, PRKAR1B, WDR77, KRT8, MYOF, CHAC2, SLC6A14, GTF3C6, ACTB, VCP, MMP24, BRI3BP, ENC1, PCSK5, HSPE1, HELZ, CXCR4, SAA2-SAA4, RBM14, ODC1, RABEPK, NQO1, CHORDC1, SMG1, CHLSN, IPO4, THBS1, NRK, TENT5A, EIF2B3, MAP2K3, KITLG, SYNCRIP, DHX37, UTP15, SOCS1, PSMD1, GLMN, LANCL2, GCSH, MCC, CDH19, BCLAF1, TRA2B, NACC1, NDUFAF8, HSP90AA1, POLR1G, PTPRB, AGMAT, MCCC2, WDR4, HMGN2, UBR3, GDAP1, SLPI, ZPLD1, AAK1, KIAA0586, EBNA1BP2, POLR1A, RPS26, BOP1, HFE, SLC30A1, GPX1, HNRNPA3, CENPI, AP1S3, URB2

Column: 12864_2021_7532_MOESM2_ESM.xlsx-Table_6_PC2_Neg_Cor-gene_name
Caption: condition. The resulting RNA-Seq data set was subjected to principal component analysis (PCA) (Fig. **2**)  Additional file 2
Genes (152): CTSE, TRA2B, PSMD2, NETO2, NDUFAF8, CXCR4, BCLAF1, PNO1, HSP90AA1, POTEE, TARDBP, SLC2A4RG, SAA2-SAA4, URB2, CENPI, BRI3BP, KITLG, SLC19A2, ZPLD1, GCSH, CHAC2, PDSS1, RPS26, CCR6, HSPH1, UTP15, NOC3L, SLPI, KBTBD8, GLMN, ENC1, PSMB10, POLE4, MYCBP2, RABEPK, ALDH3A2, SAA4, SOCS1, TOP1, CDH19, SLC39A14, TRPA1, PTGR3, GPR75, PLAU, CXCL10, NAPEPLD, PDCL3, NRK, ESCO2, C1QBP, EBNA1BP2, WDR4, MCC, ODC1, CHLSN, LYZ, AP1S3, EIF2B3, HKDC1, UTP4, NACC1, HFE, PTPRB, GTF3C6, SNRNP25, SLC30A1, MAP2K3, SFMBT1, PSMD1, RBM14, BICDL1, NME1, DNAJC2, PSMC1, GBE1, HSPA8, ACTB, SYNCRIP, POP1, CRYBG1, NQO1, MYOF, CALR, KRT8, SLFN11, CORO1A, HNRNPA3, UBR3, HMGN2, NLN, THBS1, GDAP1, SRM, PFN1, METTL8, MTCH2, LRP8, SPP1, TENT5A, GPATCH4, SLC5A6, WDR77, PGAM1, HELZ, PCSK5, GPX3, PHB1, CCDC198, SLC6A14, POLR1A, TFPI2, MYCBP, S1PR1, UBASH3B, DNAJA1, MCCC2, MYO1B, DPH2, GFM1, LAP3, MYB, VCP, MMP24, UTP20, PA2G4, PSMD11, BAG2, CCNE2, HSPE1, PRKAR1B, ALDH8A1, NOP16, ATP5MC1, IPO4, LANCL2, CHORDC1, GPX1, TMEM200A, TSR1, SMG1, PPP2R1B, POLR3G, AAK1, HEATR1, AGMAT, TFB2M, BOP1, POLR1G, NEXN, DHX37, KIAA0586
